Gene lists read by software from the paper's tables and supplementary files (Rummagene). Names were converted to human gene symbols, whatever the organism studied; row order is not kept.

Genes (28): ABRA, ACTN3, ATP2A2, ATP2B2, CASQ2, CAV3, DTNA, FHL2, HOMER1, KCNJ12, KCNMA1, LMOD1, MYBPC2, MYH1, MYH6, MYH7B, MYL3, MYL5, MYL6B, MYOM3, MYORG, NEDD4, PPP3CA, PROX1, SLMAP, SORBS2, TNNI3, VCL
Column: ijms-25-02881.nxml-Table_2-GeneSymbol

Paper: PMC10932090
